Paper: PMC5723650
Gene lists read by software from the paper's tables and supplementary files (Rummagene). Names were converted to human gene symbols, whatever the organism studied; row order is not kept.

Column: fbioe-05-00075.nxml--Target_gene
Caption: kit (Roche Diagnostics GmbH, Mannheim, Germany), and cDNA samples were examined for chondrogenic markers COL**1**  Sequences of primers and conditions used in reverse transcriptase quantitative real-time PCRGAPDHCOL2A1COL1A1MMP3MMP13
Genes (5): COL1A1 COL2A1 GAPDH MMP13 MMP3
